Source: Rummagene, which extracts columns of genes from supplementary tables. Genes are given as human symbols even where the study used another organism, and not in the table's order.

Genes (5): ENO3, FPR1, SLC6A1, TNR, TPR
Column: 40537_2020_Article_333.nxml--Metrics_name
Caption: From the confusion matrices in Fig. **9**  Proposed model performance comparison—with and without PCALossF1 scoreBinary accuracyMSEMAETPRTNRFPRFNR

Paper: PMC7467129
